Paper: PMC9554457
Source: Rummagene, which extracts columns of genes from supplementary tables. Genes are given as human symbols even where the study used another organism, and not in the table's order.

Column: CAM4-11-3549.nxml--id
Caption: on previous studies of PAGs, we identified 53 genes for inclusion in this study. **1**  Univariate and multivariate Cox regression analyses of the survival‐related PAGs of KIRCHR (95% CI)ARHGAP24ANLNCUBNLAGE3RHOANUP85LAMB2CDC42PDSS2WT1OSGEPNUP133DLC1CD2APITSN2DGKENUP93TRPC6ACTN4AVILSCARB2NUP107KANK1XPO5RAC1NUP205MYO1E
Genes (27): ITSN2, DGKE, LAMB2, RHOA, TRPC6, ARHGAP24, WT1, AVIL, NUP133, ANLN, NUP107, DLC1, OSGEP, RAC1, ACTN4, CUBN, XPO5, NUP205, CD2AP, LAGE3, MYO1E, KANK1, PDSS2, CDC42, SCARB2, NUP93, NUP85

Column: CAM4-11-3549-s001.docx-0-gene
Caption: eliminated the batching effect. 17 Clinical information on KIRC patients is concluded in Table **S1**  Appendix S1 Supporting Information  Click here for additional data file
Genes (50): TNS2, ANLN, RHOA, ITGB4, DGKE, MAGI2, CDC42, COQ6, LAGE3, CRB2, SCARB2, NUP85, COQ8B, PTPRO, MYO1E, NUP133, MYH9, ITGA3, CUBN, TPRKB, ITSN2, NPHS1, KANK1, ARHGDIA, TRPC6, DLC1, PLCE1, ITSN1, ACTN4, ARHGAP24, WDR73, KANK2, LAMB2, COQ2, EMP2, FAT1, INF2, AVIL, SMARCAL1, RAC1, NPHS2, PDSS2, TP53RK, XPO5, WT1, OSGEP, CD2AP, NUP93, SGPL1, NUP107
